Paper: PMC12440658
Source: Rummagene, which extracts columns of genes from supplementary tables. Genes are given as human symbols even where the study used another organism, and not in the table's order.

Column: BRI2025-8994730.nxml-Table_1-Gene
Genes (9): AIM2, BAX, BCL2, CXCL8, IL17A, NFKB1, RIGI, STING1, TLR9
